Paper: PMC10127035
Gene lists read by software from the paper's tables and supplementary files (Rummagene). Names were converted to human gene symbols, whatever the organism studied; row order is not kept.

Column: 13048_2023_1155_MOESM4_ESM.docx-0-Transcription_factors
Caption: normal ovarian tissue and OC. As a result, we found TFs differentially expressed, including 3**4**  Supplementary Material 4: The correlation between expression of the two prognostic genes and TFs
Genes (60): ASCL1 BACH2 BATF BMAL1 CBX7 CEBPA CHD1 E2F7 EBF1 EHF ELL2 EOMES EP400 EPOP ERG FLI1 FOXA1 FOXA2 FOXP1 FOXP2 FOXP3 GATA2 GATA3 GATA4 GREB1 HDAC6 HNF4G HOXB13 KDM4C KLF4 KLF5 MAF MAFF MEF2C MITF MYH11 NCAPG NFE2 NR2F1 NR4A1 NR5A2 PBX3 PPARG RBP2 RFX2 RUNX1T1 SALL4 SCML2 SOX17 SPDEF SPIB STAT4 STAT5B TAL1 TCF21 TEAD4 TET2 TFAP2C TP73 VDR

Column: 13048_2023_1155_MOESM2_ESM.docx-0-Gene
Caption: Based on DEGs between OC and normal ovarian tissues, 4**2**  Supplementary Material 2: The DE-NRGs identified between OC and normal ovarian tissues
Genes (42): ALK BACH2 BCL2 CAMK2A CAMK2D CDKN2A CFLAR CHMP4A CHMP4C CYBB CYLD DIABLO FASLG GATA3 GLUD2 IFNB1 IFNG IL1A IL1B IRF9 JAK2 JAK3 JMJD7-PLA2G4B KLF9 MAPK10 MLKL MYCN PLA2G4B PLA2G4C PLK1 PYGM SIRT3 SLC25A31 STAT4 STAT5B TERT TICAM2 TNFRSF10A TRAF5 TRPM7 TSC1 ZBP1

Column: 13048_2023_1155_MOESM1_ESM.xlsx-Sheet1-necroptosis-related_genes
Caption: We searched the previous literature and obtained 204 necroptosis genes in Supplementary Table **1**  Supplementary Material 1: 204 NRGs were introduced to the present study
Genes (204): AIFM1 ALK ALOX15 APP ATRX AXL BACH2 BAX BCL2 BCL2L11 BID BIRC2 BIRC3 BNIP3 BRAF CAMK2A CAMK2B CAMK2D CAMK2G CAPN1 CAPN2 CASP1 CASP8 CD40 CDKN2A CFLAR CHMP1A CHMP1B CHMP2A CHMP2B CHMP3 CHMP4A CHMP4B CHMP4C CHMP5 CHMP6 CHMP7 CYBB CYLD DIABLO DNM1L DNMT1 EGFR EIF2AK2 FADD FAF1 FAS FASLG FLT3 FTH1 FTL GATA3 GLUD1 GLUD2 GLUL H2AB1 H2AB2 H2AB3 H2AC1 H2AC11 H2AC12 H2AC13 H2AC14 H2AC15 H2AC16 H2AC17 H2AC18 H2AC19 H2AC20 H2AC21 H2AC25 H2AC4 H2AC6 H2AC7 H2AC8 H2AJ H2AX H2AZ1 H2AZ2 HAT1 HDAC9 HMGB1 HSP90AA1 HSP90AB1 HSPA4 ID1 IDH1 IDH2 IFNA1 IFNA10 IFNA13 IFNA14 IFNA16 IFNA17 IFNA2 IFNA21 IFNA4 IFNA5 IFNA6 IFNA7 IFNA8 IFNAR1 IFNAR2 IFNB1 IFNG IFNGR1 IFNGR2 IL1A IL1B IL33 IPMK IRF9 ITPK1 JAK1 JAK2 JAK3 JMJD7-PLA2G4B KLF9 LEF1 MACROH2A1 MACROH2A2 MAP3K7 MAPK10 MAPK8 MAPK9 MLKL MPG MYC MYCN NLRP3 OTULIN PANX1 PARP1 PGAM5 PLA2G4A PLA2G4B PLA2G4C PLA2G4D PLA2G4E PLA2G4F PLK1 PPIA PPID PYCARD PYGB PYGL PYGM RBCK1 RIGI RIPK1 RIPK3 RNF103-CHMP3 RNF31 SHARPIN SIRT1 SIRT2 SIRT3 SLC25A31 SLC25A4 SLC25A5 SLC25A6 SLC39A7 SMPD1 SPATA2 SPATA2L SQSTM1 STAT1 STAT2 STAT3 STAT4 STAT5A STAT5B STAT6 STUB1 TARDBP TERT TICAM1 TICAM2 TLR3 TLR4 TNF TNFAIP3 TNFRSF10A TNFRSF10B TNFRSF1A TNFRSF1B TNFRSF21 TNFSF10 TRADD TRAF2 TRAF5 TRIM11 TRPM7 TSC1 TYK2 USP21 USP22 VDAC1 VDAC2 VDAC3 VPS4A VPS4B XIAP ZBP1
